Paper: PMC9581678
Gene lists read by software from the paper's tables and supplementary files (Rummagene). Names were converted to human gene symbols, whatever the organism studied; row order is not kept.

Column: CMMM2022-2287470.nxml--Target
Caption: targets, mainly including TNF, IL-6, ALB, AKT1, IL-1Β, TP53, CASP3, PTGS2, JUN, and STAT3 (**Table 4**)  Top 10 core target genesTNFIL6ALBAKT1IL-1ΒTP53CASP3PTGS2JUNSTAT3
Genes (10): PTGS2, TP53, IL1B, TNF, ALB, AKT1, IL6, JUN, STAT3, CASP3
